Paper: PMC5046049
Source: Rummagene, which extracts columns of genes from supplementary tables. Genes are given as human symbols even where the study used another organism, and not in the table's order.

Column: TSWJ2016-6389347.nxml--Group
Caption: thickness were formed using a cylindrical matrix. Five samples of each material displayed in **Table 1**  Materials and characteristicsG1G2G3G4G5G6
Genes (5): BAG6, C6orf47, CLIC1, GPANK1, PRB3
